Source: Rummagene, which extracts columns of genes from supplementary tables. Genes are given as human symbols even where the study used another organism, and not in the table's order.

Genes (10): CASP3, CAT, IL1B, IL6, MYC, PPARG, PTGS2, TNF, TP53, VEGFA
Column: main.nxml--Name
Caption: TNF, TP53, CAT, IL6, CASP3, VEGFA, IL1B, MYC, PPARG and PTGS2, as shown in **Table 3**  Core targets with top 10° valuesTNFTP53CATIL6CASP3VEGFAIL1BMYCPPARGPTGS2

Paper: PMC10651518
